Paper: PMC7380279 (part 2 of 2)
Source: Rummagene, which extracts columns of genes from supplementary tables. Genes are given as human symbols even where the study used another organism, and not in the table's order.

Column: peerj-08-9484-s003.tsv--node2
Caption: Protein–protein interaction data obtained from STRING database  Click here for additional data file
Genes (1260): CXCL8, IL11, PLEKHG4, POLA1, H2AC12, MAOA, YWHAH, OLFML2A, KRTAP1-5, KNTC1, DPP4, PNRC1, SAPCD2, PNLIPRP3, FBXO5, ARRDC4, CYP19A1, PCSK1, KRT9, GAS1, CENPA, SHC3, LIF, SLC4A1, TOP6BL, FKBP5, DSN1, PPP6R1, SLC16A2, STIL, ID4, POLQ, MBOAT1, SLC6A9, ATP6V1G3, NCAPG, BEST1, TMEM71, RMI2, NR4A2, UACA, EZH2, FLNC, SLC45A3, ACKR3, EMILIN2, SPTSSA, XDH, AGTR1, MOB3B, KDM7A, CSTA, NIM1K, CAPG, FGF5, CPZ, MND1, CD86, CIDEC, SPOCK2, NUDT4, EMCN, CCDC126, AMBP, FAM162B, SKIDA1, DCK, CCDC30, HASPIN, SMC1A, LMOD1, SH2D4A, ABCA4, ARHGEF37, PTGFR, CENPH, ATP8A2, NTM, PTPRQ, PCLAF, ASB2, SGIP1, DCTPP1, SLC7A5, CNTN3, BCL2, TREM1, DIAPH3, INKA2, ME3, DHRS9, TDP1, AKR1C1, ZWINT, S100P, SYNJ2, PER1, HAS3, AMY1C, LOXL4, PIK3R5, KRT18, PAQR5, RASGRP2, ANO3, SLC44A1, POLE2, CXCL3, LRR1, TNFRSF12A, RAB20, RAD51, ANGPTL4, TRIOBP, KRT19, MEGF6, MTSS1, CCNA2, C6, H3C4, LRRN4CL, CCNB2, STAR, CD36, LMNB1, AK5, TOR4A, KIF4A, DCAF4L2, FABP4, CHST7, COMMD7, SPP1, DSCC1, ZBTB16, MAPK10, TNS3, RCAN1, SPOCK3, SAA4, IL6, SAXO4, SLC2A9, RFC5, RBBP8, EYA2, CDC45, DIO2, TSPAN31, RIN3, CRYM, ELOVL3, SHCBP1, PLCE1, SCARA5, TTK, PDIK1L, SUSD2, SESN1, CILP, H3C11, CADM3, SNED1, LGMN, DNAJB9, TF, DIRAS3, PPP1R1A, PCDH11X, CAMK1D, ATP1A2, CDCA2, DENND3, LYVE1, CCBE1, NGEF, SCN8A, PHKA1, KCNIP3, HAUS8, PROS1, SCG5, FANCE, MCM8, SAMD12, SPTLC3, SFRP2, KRT34, ACTC1, ARSK, ARHGAP11A, PID1, INF2, PKMYT1, GPC6, GBP3, NCEH1, S100A2, H1-3, NPY2R, OSR2, AK4, SPOCD1, MET, STAC, DTYMK, TGM2, SLC9A9, RTP3, EZR, PLAT, GTSE1, APOD, COX8C, TRARG1, RGS18, NOG, C2CD4A, SORT1, CHTF18, JAG1, RUMY4, FNDC3A, SHISA2, RGS2, PLS1, CD302, KLF4, CDCA7, HMMR, CLMN, TCF19, MXI1, MAPKAPK3, AP1S3, SH2D1A, RGMA, CSPG4, FIRRM, F2RL1, PLAC8, SERPINA3, GOLGA7B, MYLK, SLC26A6, ITIH3, DDAH2, ATP9A, MKI67, ADAMTS17, TIMP4, ACE2, CDC25C, COL18A1, SSX2IP, CRAT, CREG1, COL4A1, TNFSF4, PLTP, DUSP1, ST6GAL1, MKX, LYPD6B, NR4A1, EFHD2, TEK, CRELD1, PLPP1, CPXM2, IQGAP3, CENPM, DCLK2, TRNP1, PKDCC, YPEL2, H2BC12, KIFC1, E2F8, DHFR, PTGS1, ABAT, HS3ST1, MATN3, UNC5B, PPARGC1A, TSPAN32, NID2, ODAD2, SLC39A14, ACSL1, LCA5L, IRF6, SLC37A2, STOX1, EFCAB3, GPR146, POC1A, C5AR1, ACKR5, GPD1L, TM4SF5, CDCA4, HR, RNF144B, BCAT1, HECW2, SHANK2, SPRY4, RBM24, RARRES1, ASF1B, PKP3, GPER1, PAPPA, RAD51AP1, MCM7, PIK3R1, COL13A1, CCRL2, PLK2, ATF3, FBXO43, SORBS2, KRT79, H2AC15, SPAG16, SAA1, FOXO1, LIMS2, FLOT2, ELAVL4, ADAMTSL1, MCM2, PRR11, FZD7, TMOD1, BATF3, PEAR1, TMTC3, SORBS1, H2AC14, KRTAP1-1, SCN9A, PLK4, FIGNL1, CHAF1A, FAM107B, DKK2, ACTA2, KNL1, TOP2A, FMN2, DLC1, MASP1, ADAMTS14, ZNF695, CCDC85A, LCTL, GMPR, UHRF1, NEIL3, EPHB1, HK2, DNAJC12, CFI, GLUL, HSD11B1, GRHL3, DPF3, KIF11, HBEGF, HEY1, DCBLD2, CDK13, CSDC2, BDKRB1, KIF2C, FANCI, RASSF4, FOXQ1, CXCL1, SLC16A4, PRDM1, PTPRU, TMEM200A, OTOGL, SLC16A6, PCK1, RAPGEF3, HPSE, CRIP1, ABRA, RAP2A, SPIN4, DEK, SELENOM, AGT, FBXW10, H3C10, FANCA, HS3ST3A1, CES1, MYB, CTCFL, LYPD1, TMEM89, SRPX2, ARHGAP24, PROK1, TRIP13, RUMY1, ST8SIA4, STMN1, ADHFE1, SERINC2, ACOT8, KCNK3, TMPO, TM4SF4, CFAP141, FOSL1, NEDD9, AOPEP, H1-4, RPA4, ANK1, PFKFB4, KLHL24, CCR7, IL4I1, RAD18, LARP6, H2AX, SCARA3, GINS1, LETM2, CMTM8, FMOD, TNMD, RAB26, SYNPO, ADH1B, NAMPT, PF4, COL3A1, FABP3, PSG8, SPON1, SMC4, DLGAP5, MAP6D1, THY1, CDKN3, CFAP70, PDGFRA, TRAK1, GABRE, ADAM32, H2AC17, STXBP4, SYNGR2, MYBL1, EPHB2, PI15, SLC2A12, BUB1, CMKLR1, NTRK3, S100A3, VEGFD, HVCN1, WFDC1, PAQR4, CTNNAL1, H2AC4, WNT5A, NRG2, SLC26A4, PSG1, PDCD1LG2, SRPX, RBFOX1, FANCD2, CDT1, NEK2, ANXA1, TSPAN6, MCM4, MIS18A, ANGPTL5, MAP3K8, PIMREG, PPARG, LMNB2, ADAM19, FERMT1, UBE2C, SPC24, SLIT2, TMEM237, PTN, CFH, HELLS, ERRFI1, DYNLRB2, TYMS, MFAP2, THAP10, DNAAF8, EXOC6, WSB1, LHFPL1, PRDM8, E2F2, HNRNPU, ADGRG1, DMBT1, LRRC2, IFIT1, CRISPLD2, KYNU, SLC2A13, ADH1A, GPC4, LFNG, UBE2T, RPSA, ZDHHC2, ABLIM2, PIP, RFTN2, BCHE, ARNT2, ORC6, TLE6, ITGB2, NR1D2, RAD54L, LIG1, C3orf52, TRIM63, RHBDF2, SKA1, IRF1, LRRC17, PCBP4, RBMS1, NRG1, ELANE, SLC29A1, FOS, ACACB, CFHR3, TK1, BRINP1, PPP1R1B, SLC4A7, PPIP5K1, LMO7, RAB39A, ITGA5, GINS2, DCLRE1A, HSD3B7, MYPN, SPAG5, CD109, IMPA2, HSPA2, CENPO, KIT, CIT, DCBLD1, GDNF, AXL, PBK, PRKAR2B, PITPNM2, EMB, HMBOX1, KRT33B, ENOX1, HJURP, ANTXR1, ATAD2, CKAP2, SPAG4, MGST1, ABI3BP, FRZB, CYP1B1, WDR76, TMEM45A, TCP11L2, KRT14, HDAC9, LGR6, SPARCL1, RGS4, ARRB1, AOC3, PPP2R3B, NUF2, ANLN, NDC80, PLCB2, BRME1, DDIT4, MGLL, ADAMTS6, TIGAR, H4C4, AURKA, RNASEH2A, ADH4, NOTCH3, SLC19A3, LPL, CENPF, RAB42, SYNJ1, IGFBP4, CYTIP, KIF14, BIRC3, SSTR2, VCAM1, HHIP, GDF15, RBL1, OCIAD2, SNAI2, PLIN1, FOXC2, RGCC, SAMHD1, SFRP5, EPHA4, LYG1, KIF22, CXCL6, SULF2, PIR, CDC25A, APOBEC3B, KCNMA1, SLC7A11, SNX32, ST6GALNAC3, GPR88, RTKN2, SH3RF1, CLSPN, GPR68, GALNT16, PRIM1, DIAPH1, CLDND2, KIF6, BST1, QSOX1, ALDH1L1, MYBL2, PPP2R2B, TNFRSF25, PGD, PPAN-P2RY11, CARMIL1, EVI2A, ABCC12, MT1F, ANGPTL1, RASL11B, PAFAH1B3, LEPR, FAM20C, TPM1, COL11A1, RGS7, TRIM14, OAS3, SLC9B1, DHRS13, AMPH, TBX15, SH3D19, NTRK2, IL33R, TEAD4, TNFRSF19, GDF6, HIRIP3, ACKR1, ZMYND15, CNTNAP3, ADCK2, KLF2, ROR2, SPC25, CEBPA, BMP4, CD274, SLC2A10, ESCO2, H3C15, LSP1, MCM10, CBR3, PDE1A, PRC1, SLC38A4, RECQL4, PTPN22, NRM, H3C12, C17orf78, RBM3, HPR, STMN2, OIP5, SCG2, FGF12, FMO2, RACGAP1, SAA2, HAPLN1, TGFB3, APOB, CXCL16, RFC4, MOK, BLM, PDE1C, CEP72, MMD, CKB, PTCD3, KCNE3, KIF23, SMIM43, IL22RA2, DCLRE1B, AOC1, ZNF367, ARSG, CCN5, AMIGO2, CENPI, RIN1, REEP6, CFAP144, SAT1, SH3RF2, UCP2, NTN4, CCNO, CNIH3, RIPK3, TMEM44, LZTS1, COL14A1, S1PR3, DAAM2, FBXO32, IL6R, COL5A3, RHOB, PROM2, FJX1, TRPM3, CCNF, LHFPL6, DLX2, EPHA2, CPED1, PPFIA4, SERTAD4, SLC22A3, IFNGR1, FOXI1, NPR3, RAB38, HMGB2, BMP6, FRMD3, ABCA6, CDC7, FAM234A, ACOT7, BIRC5, UST, H4C13, FGF1, EDEM3, SKA3, PTTG2, CATSPER1, AHRR, FABP5, CDCA8, TFPI, GPSM2, STC1, HMGB3, PDGFRB, GREM2, CCDC102B, FAM111B, LIMA1, IGFBP2, ATAD5, ANGPT1, SLC46A3, ORC1, SLF2, HEYL, AUNIP, MCTP1, IL7R, CLXN, GALNT14, SALL4, HAUS5, TYRO3, CEMIP, MTCL1, BCL6, ARL4C, MEST, FOXM1, G0S2, AURKB, SELENOP, CDK15, CCDC9B, LEFTY1, MACROH2A2, LAMC1, AKR1C3, DSP, IGFBP6, FAM43A, NAAA, LPAR6, VMO1, APOE, GRIN2A, CCL26, PARPBP, NCAPG2, ITGA3, H4C2, RIPK4, PRL, DBNDD1, ECT2, FGF10, VRK1, KIF15, PKNOX2, HIPK2, NID1, MATN2, CXCL12, KCNK2, VEPH1, ALDOC, HMGA1, BOK, CENPK, SYN2, GSTM3, PRUNE2, WDR62, KLF9, NEK10, OSBP2, SMC2, DNAJC9, NTNG1, ARMC2, PCNA, PDE4D, SGO1, MRO, GATA6, TCF7, PRELID2, DOK6, TNFRSF11B, TP53INP1, LIN9, H2AC13, TUBB3, RAB32, SEMA5A, GLIS3, MMP24, CTH, APOC3, CAVIN4, FAM171A1, PTGIS, CEP128, CAP2, POSTN, ZWILCH, CA9, TRAIP, TACR2, RASSF2, PLEKHG5, RNFT2, KCNJ2, UXT, SLC19A2, CCDC34, GINS4, CHSY3, SERPINB2, CHEK1, CP, MSH2, PDE8B, CDCA3, E2F1, SHMT1, PDE3A, MYO1B, HOXB5, ALOX15B, CDCA5, STON1-GTF2A1L, PLIN2, KCNS3, WDHD1, PSG3, KIF20B, RBBP9, P2RY1, POU3F2, ABR, ABCC3, STOM, CENPW, AKR1C4, H2AC16, PTGS2, MSRA, ADRB2, EPB41L4B, COL17A1, DOP1B, DTNBP1, KRTAP4-2, CEACAM5, SUV39H1, CACNA1G, FXYD5, C21orf58, RAB3GAP2, H4C1, IGF2, SLCO2A1, RCL1, CFAP206, KIF18A, PDK4, PPP1R14B, TIMELESS, CAMK2N1, SPEN, PLXND1, TMEM51, GABARAPL1, COX6A2, CHST2, OXTR, DHFR2, TNFAIP6, CFAP69, MMP1, BMAL2, USP1, MMP7, SLC7A1, FAP, DDX39A, A2M, MCM6, MOCOS, KITLG, CCNE2, MX1, RAB15, ASB10, DTL, CDKN2D, KIF16B, LIMK1, TIAM1, ITPR1, PLCXD1, CFD, MAD2L1, CENPU, RAB3B, PAX6, KIF20A, IL1R2, PLXNA4, SLC40A1, DEPTOR, SOX9, INCENP, TONSL, BARD1, PLP2, GPR20, PIK3IP1, EXO1, MME, SAC3D1, SGO2, BRCA2, P4HA3, C3, CNR1, CCL13, PCSK9, RPS29, ADAMTS9, PSMC3IP, ADA, KIF26B, CXCL2, GSDMC, NFIL3, ANKRD1, OSMR, ABCA3, TACC3, POLA2, CDC42EP3, SLC16A12, CRLF1, HHIPL1, CDC20, GFPT2, DEPP1, MCM5, MT1X, ADGRG6, ADORA2A, BORA, TNFSF9, PKN3, AP1M2, TRIM47, SMURF2, SMOC1, IL1R1, SPATA17, INHBB, BCL2L11, TNS4, KCNB1, CHST1, SEMA3A, TEDC2, TEKT4, NANOS3, CDKN1C, TPX2, KCNE4, ATP8B4, H2AC6, MAFB, ACAT2, MMS22L, ASPM, DEPDC1, ARHGAP26, PTGER3, DNMT3B, COL7A1, H1-5, PODXL, TCIM, PF4V1, NOX4, FGF2, GINS3, EFCAB6, PKD2L1, ITGA6, GPR39, ITPR3, PLCL1, TROAP, SDC1, EGR3, RAD54B, MCOLN2, ESPL1, HBG1, CEP55, PDGFC, TSNAXIP1, TMEM169, LSAMP, POLD1, TMEM130, ZMYND12, LSMEM1, FUCA1, H6PD, KCNT2, MFSD2A, GPR137C, HYI, ACTG2, GPRC5A, CADM1, GLYATL1, PYGB, MELK, RFC2, KCNN4, BTG2, CCNB1, ENTPD1, FOXC1, H3C8, FANCG, NKD1, CCL8, PTTG1, CPB1, HP, AJUBA, PPP1R3C, HTR1F, TENT5C, SPEF2, CCDC15, RBP4, PTGIR, RGMB, EYA1, RRM1, TRPM2, SERPING1, CHRDL2, ZDHHC9, WASF3, F12, CKS1B, TANGO6, CDK1, FOSB, SEMA7A, LAMA3, WIPI1, TP53RK, VCAN, PCDH9, PLEKHA7, DENND2A, HTR2A, SYNDIG1, GLRX, TRIM59, CDO1, MAP2K6, BBOX1, FLVCR2, FEN1, NPTX1, HSPB3, GALNT15, FMO3, NCAPD2, RFC3, RASD1, IGF1, LBP, FIBIN, UBASH3B, H3C7, GSC, HAS1, NTF3, MT-ND1, CHDH, ENPP2, CDCP1, ABLIM1, RRM2, NSD2, STAC2, PLK1, PRPS1L1, KIF24, DNMT1, RAC2, ABTB3, CHAF1B, BRSK2, RANGAP1, PRPS1, MMP16, BRIP1, DOCK2, BRCA1, STEAP3, ERCC6L, E2F7, REV3L, UCN, SVIP, CPA4, MRPS6, KRT17, COL6A3, PRSS12, SVEP1, INSC, PEX5L, DCN, PER2, TSC22D3, HOMER3, SYNM, LYPD6, PTGDS, MCM3, PGF, NDRG1, MEOX2, BCAR3, MTFR2, GPC3, PCDHB6, SHBG, ADIPOQ, TGFB2, RPL39L, EVA1A, FGF7, NUSAP1, CKAP2L, PDE3B, PLIN4, ALDH1A3, ADAMTSL4, CCL2, CENPE, BUB1B
